Paper: PMC6908766
Gene lists read by software from the paper's tables and supplementary files (Rummagene). Names were converted to human gene symbols, whatever the organism studied; row order is not kept.

Column: NIHMS1537251-supplement-1.docx-0-Supplementary_Table_5_qRT-PCR_primers
Caption: higher GLDC mRNA expression in MYCN-amplified neuroblastoma tumors from the KOCAK and VERSTEEG cohorts (**Supplementary Figure 1A**)
Genes (14): B2M, CCNA2, CCNB1, CCND1, CCNE1, CCNE2, CDK1, CDK2, GLDC, HOXC9, MCM5, MYC, MYCN, PPAT

Column: NIHMS1537251-supplement-2.xlsx-gene_list-Supplementary_Table_1_Genes_regulated_by_GLDC_knockdown_1_4_fold_p_0_05
Caption: < 0.05 following GLDC knockdown, with 571 genes being upregulated and 523 genes downregulated (**Supplementary Table 1**)
Genes (818): AASS, ABCA12, ABCB1, ABCG1, ABI2, ACAA2, ACAD11, ACE, ACOX1, ACSL4, ACVR2B, ADAMTS12, ADAMTSL1, ADCY8, ADD3, ADGRL2, AFF2, AGPAT4, AK5, AKAP6, AKNAD1, AKR1B15, ALCAM, ALDH2, ALPL, AMBN, AMER3, AMMECR1, AMN1, ANK2, ANKRA2, ANKS1B, ANO3, ARFGEF3, ARHGAP11B, ARHGAP17, ARHGAP42, ARHGEF26, ARL8A, ARPC3, ARSK, ASCL1, ASF1B, ASIC4, ASMTL, ASPDH, ASS1, ASXL3, ATAD1, ATF5, ATP4B, ATP6V0E1, ATP6V1C1, ATRNL1, AURKB, B3GALT1, B4GALT6, BANK1, BARD1, BARHL2, BCL11A, BCL2, BDH2, BEST1, BMPR1B, BRCA2, BTBD8, C18orf54, C1RL, C1orf185, C5orf52, C8orf48, CABLES2, CACNA2D1, CACNB2, CACNB4, CADPS, CALB1, CALHM5, CALU, CAMKK1, CAP2, CARM1, CASP3, CCDC117, CCDC30, CCDC34, CCDC88C, CCKAR, CCND1, CCND2, CD109, CD164, CD22, CD99, CDC45, CDCA7, CDH10, CDIN1, CDK14, CDK2, CDK2AP2, CDK6, CDT1, CENPQ, CEP152, CEP57, CERK, CERS2, CES2, CFAP61, CFDP1, CGB2, CHADL, CHAMP1, CHD5, CHMP1B, CHRAC1, CHRM2, CHRNA3, CHRNA7, CHRNB4, CHST8, CITED4, CKMT1A, CKMT1B, CKS1B, CLASP2, CLCN4, CLCN5, CLDN1, CLEC19A, CLIP4, CLU, CLVS2, CNGB1, CNN2, CNR1, CNTN1, COA3, COL24A1, COL4A1, COL4A2, COL9A1, COLEC10, COLEC12, COLGALT2, CPE, CPEB3, CPEB4, CPNE8, CRABP2, CREB5, CREBRF, CRMP1, CROT, CRPPA, CSRNP3, CSRP2, CSTA, CTAGE1, CTBS, CTF1, CTSF, CXXC1, CYP2C18, CYP2C19, CYP2D7, CYP2J2, CYP3A5, DAB2, DBX2, DCDC1, DCP2, DCT, DDIT3, DDIT4, DENND2C, DENR, DGKB, DHRS7, DIPK2A, DLG2, DLL4, DLX5, DNAAF9, DNAH6, DNAJB5, DNAJC12, DNMT3B, DOC2B, DPAGT1, DPH2, DPP8, DPYSL3, DRAM1, DSG2, DTNA, DUSP10, DUSP16, DUSP26, DUSP4, DUSP8, DYNC2H1, DYRK3, EBF3, EDDM3B, EDNRA, EED, EEF2K, EFNA4, EFR3B, EGFR, EGLN3, EGR1, EID3, EMP2, ENPP1, ENPP2, ENPP4, EPDR1, EPHA5, EPHB4, ERO1B, ESPL1, FAABTP, FAAH2, FABP6, FAF2, FAIM2, FAM131C, FAM169A, FANCA, FANCE, FANCI, FAT3, FAXC, FBLL1, FBXL17, FBXL7, FEZ1, FGD6, FGF13, FGF18, FGF5, FGFRL1, FILIP1L, FKBP2, FLNA, FLRT2, FMN1, FN1, FNDC3A, FOLH1, FOXA1, FOXC1, FOXD4L6, FOXN4, FOXP2, FRMD4B, FRRS1L, FRY, FSTL1, FZD7, GABRA2, GARIN1A, GATA2, GBE1, GBX1, GCH1, GDA, GDPD1, GFRA1, GFRA2, GINS2, GINS4, GLCE, GLDC, GLI2, GLRB, GLTP, GNG3, GNRHR, GPC3, GPR137B, GPR137C, GPR27, GPRIN3, GPSM2, GRAMD1B, GRAMD1C, GRIA2, GRIK2, GRIN3A, GRINA, GRM3, GRM8, GSTCD, GTF2A1L, GTSE1, H1-2, H1-3, H1-4, H1-5, H2AC1, H2AC13, H2AC21, H2AC8, H2BC14, H2BC18, H2BC21, H2BC5, H3C13, H3C2, H4C2, H4C3, H4C4, H4C5, HAAO, HAUS1, HAUS8, HDAC1, HEATR9, HELLS, HERC5, HERPUD1, HFE, HGSNAT, HID1, HIVEP2, HK2, HMBS, HMCN1, HMGN2, HOXD13, HS2ST1, HS6ST3, HSPA12A, HSPA1A, HSPA1B, HSPB1, HTRA1, ICA1, IDS, IGFBP5, IGSF9, IGSF9B, IKZF3, IL13RA2, INCENP, INPP1, IPCEF1, IQGAP2, IRAK3, IRF2, IRS4, ISCU, ISL1, ISOC1, ITGA2, ITGB3BP, ITGB8, ITGBL1, JAG1, JUP, KANK2, KAT2B, KCNK10, KCNK5, KCNQ2, KIAA0319, KIAA0825, KIF14, KIF15, KIF1C, KIF20A, KIF3A, KIR2DS2, KIRREL1, KLF11, KLHL26, KLHL5, KRTAP19-2, L1CAM, LAMA2, LAYN, LCP1, LGALS16, LGR4, LHFPL5, LIFR, LIG1, LIN52, LINGO2, LIPE, LIPM, LIX1, LMNB2, LMO3, LMO4, LNPEP, LONRF2, LONRF3, LRIG3, LRRC26, LRRC7, LRRN3, LRRN4, LRRTM2, LSG1, LTBP1, LUM, LYPD6, LYST, MAB21L1, MAB21L2, MAGEB10, MAMLD1, MAN1A1, MAN2A1, MAOB, MAP3K11, MAP3K13, MAP9, MAPK10, MAPK12, MBNL2, MBOAT1, MC4R, MCAM, MCF2L2, MCM10, MCM5, MCM6, MDFIC, ME1, MELK, MFAP3, MFGE8, MGARP, MGAT4B, MIGA1, MIS18A, MME, MMS22L, MPLKIP, MPPE1, MSR1, MSRB1, MT2A, MTRES1, MYADM, MYCT1, MYO10, MYO1D, MYO5A, NAB1, NABP1, NALCN, NAP1L2, NAV1, NCBP3, NCOA7, NDFIP1, NEDD4L, NEFH, NEK4, NELL1, NEXN, NFATC3, NFKBIA, NIPA1, NIPAL1, NIPAL3, NKIRAS1, NKX6-1, NOTCH2, NOTCH3, NPAS4, NPNT, NRARP, NRCAM, NRN1, NTNG1, NTRK2, NUCKS1, NUP210, NYAP2, OLFM4, OLFML3, OPTN, OR2L2, OR2L5, OR51A4, OR56A4, ORC1, ORC6, OSBPL8, OSBPL9, OTOP1, OTUD4, PALMD, PAM, PAPPA2, PCDH8, PCDH9, PCDHB10, PCDHB14, PCDHB15, PCDHB2, PCDHB4, PCDHB9, PCNA, PCSK1N, PCSK2, PDE4C, PDE6B, PDE8B, PDZD7, PDZRN3, PEX5L, PGM2L1, PHC1, PHLPP1, PI15, PIAS3, PITX2, PKN3, PKP2, PLCH1, PLEKHA6, PLEKHH2, PLK2, PLK4, PLOD2, PLPPR1, PLS3, POLE2, POPDC3, PPIL1, PPP2R2B, PRAMEF11, PRDM5, PREX2, PRICKLE1, PRIM1, PRKD3, PROSER3, PRPH, PRR14, PRSS1, PRSS12, PRSS3, PRUNE2, PSTPIP2, PTCHD1, PTGFR, PTN, PTPN1, PTPN21, PTPRD, PTPRK, PTPRM, PTPRZ1, PUS7L, PVALB, QKI, RAB11FIP2, RAB23, RAB31, RAB38, RAB3C, RAB6B, RAD51, RAMAC, RAPGEF6, RASA4B, RASSF2, RAVER1, RBL1, RBMS3, RCAN2, REEP1, REEP4, RELN, REST, RET, RFX2, RGS8, RHBDD2, RIMBP3B, RIMS1, RMI2, RNF2, RNF217, RORB, RPGR, RPS6KC1, RRBP1, RRP12, RTTN, RWDD2B, SAMD4A, SASH1, SATB1, SCARB2, SCG2, SCN3A, SCOC, SDC3, SDHAF3, SDHC, SELENOW, SEMA3D, SEMA6A, SERINC1, SERINC3, SERPINH1, SESN3, SF3A2, SFR1, SFXN3, SGIP1, SGO2, SGPP1, SH2B2, SH3BP5, SHC2, SHC3, SHISA2, SHISA3, SHISAL2B, SIRT1, SKA3, SLC18B1, SLC1A3, SLC25A24, SLC25A27, SLC27A2, SLC2A4RG, SLC35F6, SLC38A5, SLC41A2, SLC44A5, SLC46A3, SLC4A10, SLC7A11, SLC8A1, SLF1, SLITRK6, SMAD4, SMAD6, SMC6, SMIM30, SMPD1, SNAP23, SNAP91, SNRNP48, SNRPE, SNRPN, SOWAHC, SOX5, SOX6, SPANXN4, SPARC, SPATA18, SPATA31D1, SPATA6, SPICE1, SPRY2, SRD5A1, SRSF1, SSBP2, SSX1, ST3GAL5, ST6GALNAC3, ST8SIA2, STARD8, STEAP1B, STEAP2, STIL, STK40, STMN4, STON2, STRADB, STX12, STXBP5, SYBU, SYN2, SYN3, SYT11, SYT2, SYT4, SYTL5, TACC2, TACC3, TAF1D, TAF5, TAFA4, TAGLN3, TBX2, TBX20, TCF7L2, TEAD2, TEAD3, TEC, TECRL, TFAP4, TGFBR2, TGFBR3, THEM4, THSD7B, TICRR, TIMP3, TLE1, TM6SF1, TMEM123, TMEM163, TMEM200A, TMEM245, TMEM35B, TMEM52, TMEM65, TMEM68, TMEM9B, TMOD1, TMPO, TMPRSS15, TMSB15A, TMTC2, TMX4, TOX, TP53BP2, TP53INP1, TPK1, TPPP3, TPRG1L, TRAM2, TRIB3, TRIL, TRIM2, TRIM25, TRIM64C, TROAP, TRPC3, TRPC4, TRPS1, TSC22D2, TSKU, TSPAN7, TSPAN9, TSPYL2, TSPYL6, TSR2, TTF2, TTPA, TTYH2, TUBA1A, TUBA3C, UACA, UBE2E3, UBE3C, UEVLD, UHRF1, ULBP1, UNC5B, UNC80, UPP1, USP53, USP54, UST, UTRN, VAMP1, VCAN, VGF, VGLL4, VRK1, VSIG4, VSNL1, WARS1, WASF2, WDR1, WDR44, XDH, YAP1, YPEL5, YY2, ZBED3, ZBTB39, ZCCHC2, ZCCHC3, ZDHHC2, ZDHHC5, ZEB2, ZFHX3, ZFP36L2, ZMAT4, ZNF117, ZNF25, ZNF385A, ZNF385B, ZNF395, ZNF429, ZNF438, ZNF470, ZNF506, ZNF597, ZNF608, ZNF611, ZNF676, ZNF679, ZNF703, ZNF737, ZNF793, ZNF804A, ZNF91, ZNF92, ZP3
